Paper: PMC11804071
Gene lists read by software from the paper's tables and supplementary files (Rummagene). Names were converted to human gene symbols, whatever the organism studied; row order is not kept.

Column: 12885_2025_13537_MOESM3_ESM.docx-3-Gene_markers
Genes (49): BCL6, CCR7, CCR8, CD14, CD163, CD19, CD1C, CD2, CD27, CD3D, CD3E, CD68, CD79A, CD86, CD8A, CD8B, CEACAM8, CSF1R, CTLA4, FOXP3, GATA3, GZMB, HAVCR2, IFNG, IL17A, IL21, IRF5, ITGAM, ITGAX, KIR2DL1, KIR2DL3, KIR2DL4, KIR3DL1, KIR3DL2, KIR3DL3, LAG3, NOS2, NRP1, PDCD1, PTGS2, STAT1, STAT3, STAT4, STAT5A, STAT5B, STAT6, TBX21, TGFB1, TNF
